Gene lists read by software from the paper's tables and supplementary files (Rummagene). Names were converted to human gene symbols, whatever the organism studied; row order is not kept.

Genes (9): DBX1, GAD2, GAP43, OLIG2, OTX2, PAX6, PAX7, SHH, TBR1
Column: v1.xml-Table_1-Gene

Paper: PMC2967454
